Paper: PMC4014552
Source: Rummagene, which extracts columns of genes from supplementary tables. Genes are given as human symbols even where the study used another organism, and not in the table's order.

Column: pone.0096908.s012.xls-Grade_II_III_IV-The_P-value_performance_of_each_miRNA_gene_from_moduleS3_in_the_testing_set; pone.0096908.s012.xls-High-grade_III_IV-The_P-value_performance_of_each_miRNA_gene_from_moduleS3_in_the_testing_set_High-grade
Caption: with glioma patient survival, suggesting the signature set owned prediction power not individual component (**Table S3**)  The P-value performance of each miRNA (gene) from moduleS3 in the testing set.(XLS)  Click here for additional data file
Genes (26): EGFR, ERBB2, FLT1, FLT4, FZD1, FZD10, FZD2, FZD3, FZD4, FZD5, FZD6, FZD7, FZD8, FZD9, IGF1R, ITGB1, ITGB3, ITGB4, ITGB5, ITGB6, ITGB7, ITGB8, KDR, MET, PDGFRA, PDGFRB
